Paper: PMC10023458
Gene lists read by software from the paper's tables and supplementary files (Rummagene). Names were converted to human gene symbols, whatever the organism studied; row order is not kept.

Column: v1.xml-Table_2-Nearest_Gene_s
Genes (8): ALCAM ALPL CCDC3 CMKLR1 COL22A1 DAO DLGAP2 RBFOX1
